Paper: PMC11640621
Source: Rummagene, which extracts columns of genes from supplementary tables. Genes are given as human symbols even where the study used another organism, and not in the table's order.

Column: cells-13-01981.nxml-Table_1-PTP_Protein
Genes (7): DUSP2, DUSP6, PTPN11, PTPN2, PTPN22, PTPN6, PTPRK
